Paper: PMC10897180 (part 1 of 3)
Gene lists read by software from the paper's tables and supplementary files (Rummagene). Names were converted to human gene symbols, whatever the organism studied; row order is not kept.

Column: 41467_2024_45984_MOESM5_ESM.xlsx-Feuille_1-Transcriptomic_signature_of_CD4N_cells_defiecient_for_Foxo1_expression
Genes (311): ABCA1, ABCG2, ABTB3, ACSBG1, ACTN1, ADAM19, ADAP1, ADARB1, ADCY6, ADGRE5, ADGRG5, ADI1, ADK, AFF3, AGRN, ALKBH6, AMPD1, ANKRD55, AP3M2, APP, AQP3, ARHGAP20, ARHGAP29, ARHGAP5, ARSB, ART4, ATP10A, ATP10D, ATP6V1D, AVEN, BBS9, BCL3, BCL6, BCL9L, BHLHE40, BUB1B, CACNB3, CALCRL, CASP1, CCDC125, CCDC126, CCR8, CCR9, CD163L1, CD274, CD55, CD72, CD74, CDC42EP3, CDH24, CDKN2D, CDR2, CIART, CIMIP2A, CISH, CNGA1, CPM, CRIM1, CSRNP1, CST7, CTSA, CXCR5, CYRIA, CYSLTR2, CYTH3, DAG1, DAP, DAPL1, DCK, DHCR24, DHRS3, DLG3, DNAJB9, DPP4, DRC1, DSE, DTX1, DUSP1, DUSP10, DUSP22, DUSP4, DYNLT4, DZIP1, E2F2, ENDOD1, EOMES, EPAS1, EPCAM, EPHX1, ERI2, ETS2, ETV6, F2RL1, FAM78A, FOS, FOSB, FOXO1, FRMD4B, FRY, GADD45B, GGT1, GGTA1, GLA, GOLM1, GPD2, GPR34, GPR55, GPR68, GPR83, GRHL3, GRK5, GSTA3, GSTT2, GTF2IRD1, H2BC11, H2BC15, H4C1, HEATR5A, HECTD2, HLCS, HSPA4L, ICOSLG, IFITM3, IFRD1, IGSF23, IKZF2, IL1R1, IL21R, IL2RB, IL7R, INPP4B, INSL6, IRAK3, ISG15, ITGA4, ITGA9, IZUMO1R, JAK3, JAML, JUN, JUNB, KBTBD7, KDM2B, KIF18A, KLF10, KLF11, KLHL24, KLHL5, KLRD1, LAG3, LDLRAP1, LGALS1, LGMN, LIF, LYPD6B, MAFF, MAN2A2, MAP3K5, MAP3K8, MARCHF6, MBNL3, METTL9, MLLT11, MNS1, MTSS1, MXD1, MXI1, MYB, MYO10, NBR1, NCLN, NCOA7, NDRG1, NDST1, NEURL3, NFKBIA, NFKBID, NFKBIE, NFKBIZ, NR4A1, NR4A2, NR4A3, NRIP1, NRN1, ODC1, OTUB2, P2RX7, PAM, PANX1, PDCD1, PDE2A, PDE3B, PDE8A, PENK, PER1, PGLYRP1, PGPEP1L, PHACTR2, PIK3R5, PIM1, PIP5K1B, PLAUR, PLK2, PLK3, PMEPA1, PPM1J, PPP1R15A, PPP3CC, PPP4R1, PRF1, PRKAR2A, PRR33, PRRT1, PSD, PVR, RANBP10, RAPGEF4, RARG, RASGEF1A, RCAN3, RETSAT, RFLNB, RGS16, RGS2, RNF19B, RNF32, RNF4, RPS6KA5, RRAGD, RRAS2, S100A10, S1PR4, SAMD3, SARAF, SCP2, SELENOP, SEMA7A, SESN1, SGMS1, SH3BP2, SIAH3, SIDT1, SIK1, SKAP2, SLAMF6, SLAMF7, SLC16A5, SLC17A9, SLC25A27, SLC28A2, SLC3A2, SLC41A1, SLC4A7, SLC66A3, SLC7A5, SLPI, SMURF1, SNTB1, SOCS1, SOCS3, SQLE, ST3GAL6, ST8SIA6, STARD4, STAT4, STON1, SULF2, SWAP70, SYT11, SYTL2, TAGLN2, TANK, TBX6, TDRP, TENT5A, TESC, TEX30, TGIF1, TGM2, THADA, TMEM126A, TMEM64, TMEM71, TMIE, TNF, TNFAIP3, TNFRSF4, TNFRSF9, TNP2, TNS1, TOB2, TRAFD1, TRAT1, TRIB1, TRIM35, TRPC4AP, TRPS1, TSPAN9, TTYH3, TUBB2A, TYROBP, USP28, USP6NL, VIPR1, WDHD1, XCL1, XDH, ZC3H12A, ZFAND2A, ZFP36, ZYX

Column: 41467_2024_45984_MOESM5_ESM.xlsx-Feuille_1-Unnamed_4
Genes (180): ABCA1, ADAM19, ADAP1, ADARB1, ADCY6, ADGRG5, ADI1, AGRN, ALKBH6, AMPD1, ANKRD55, ARHGAP20, BCL3, BCL6, BHLHE40, BUB1B, CACNB3, CASP1, CCR8, CCR9, CD163L1, CD274, CD72, CD74, CDH24, CDKN2D, CIART, CIMIP2A, CISH, CSRNP1, CST7, CTSA, CXCR5, CYSLTR2, DHRS3, DLG3, DNAJB9, DRC1, DTX1, DUSP1, DUSP10, DUSP4, DYNLT4, DZIP1, E2F2, ENDOD1, EOMES, EPCAM, EPHX1, ETS2, ETV6, FOS, FOSB, FRMD4B, GADD45B, GGT1, GGTA1, GLA, GPR55, GPR83, GRHL3, GRK5, GSTA3, GTF2IRD1, H2BC11, H2BC15, H4C1, HECTD2, HSPA4L, ICOSLG, IFITM3, IFRD1, IGSF23, IKZF2, IL1R1, IL21R, IL2RB, INSL6, ISG15, ITGA9, IZUMO1R, JAK3, JAML, JUN, JUNB, KBTBD7, KDM2B, KIF18A, KLF10, KLF11, KLHL24, LAG3, LGALS1, LIF, MAFF, MAP3K8, MXD1, MXI1, MYB, NBR1, NCOA7, NDRG1, NDST1, NFKBIA, NFKBID, NFKBIE, NFKBIZ, NR4A1, NR4A2, NR4A3, NRIP1, NRN1, ODC1, OTUB2, P2RX7, PANX1, PDCD1, PENK, PER1, PGLYRP1, PHACTR2, PIM1, PLAUR, PLK2, PLK3, PMEPA1, PPP1R15A, PPP3CC, PRRT1, PSD, PVR, RARG, RASGEF1A, RETSAT, RGS16, RGS2, RNF19B, RNF4, RRAGD, SAMD3, SEMA7A, SH3BP2, SIK1, SKAP2, SLAMF7, SLC16A5, SLC25A27, SLC3A2, SLC41A1, SLC66A3, SLPI, SOCS1, SOCS3, SULF2, SWAP70, SYT11, TANK, TBX6, TESC, TEX30, TGM2, TMIE, TNF, TNFAIP3, TNFRSF4, TNFRSF9, TNP2, TNS1, TOB2, TRAFD1, TRIB1, TRPC4AP, TSPAN9, UPP1, USP6NL, WDHD1, XCL1, ZC3H12A, ZFAND2A, ZFP36

Column: 41467_2024_45984_MOESM5_ESM.xlsx-Feuille_1-Unnamed_5
Genes (132): ABCG2, ABTB3, ACSBG1, ACTN1, ADGRE5, ADK, AFF3, AP3M2, APP, AQP3, ARHGAP29, ARHGAP5, ARSB, ART4, ATP10A, ATP10D, ATP6V1D, AVEN, BBS9, BCL9L, CALCRL, CCDC125, CCDC126, CD55, CDC42EP3, CDR2, CNGA1, CPM, CRIM1, CYRIA, CYTH3, DAG1, DAP, DAPL1, DCK, DHCR24, DPP4, DSE, DUSP22, EPAS1, ERI2, F2RL1, FAM78A, FOXO1, FRY, GOLM1, GPD2, GPR34, GPR68, GSTT2, HEATR5A, HLCS, IL7R, INPP4B, IRAK3, ITGA4, KLHL5, KLRD1, LDLRAP1, LGMN, LYPD6B, MAN2A2, MAP3K5, MARCHF6, MBNL3, METTL9, MLLT11, MNS1, MTSS1, MYO10, NCLN, NEURL3, PAM, PDE2A, PDE3B, PDE8A, PGPEP1L, PIK3R5, PIP5K1B, PPM1J, PPP4R1, PRF1, PRKAR2A, PRR33, RANBP10, RAPGEF4, RCAN3, RFLNB, RNF32, RPS6KA5, RRAS2, S100A10, S1PR4, SARAF, SCP2, SELENOP, SESN1, SGMS1, SIAH3, SIDT1, SLAMF6, SLC17A9, SLC28A2, SLC4A7, SLC7A5, SMURF1, SNTB1, SQLE, ST3GAL6, ST8SIA6, STARD4, STAT4, STON1, SYTL2, TAGLN2, TDRP, TENT5A, TGIF1, THADA, TMEM126A, TMEM64, TMEM71, TRAT1, TRIM35, TRPS1, TTYH3, TUBB2A, TYROBP, USP28, VIPR1, XDH, ZYX

Column: 41467_2024_45984_MOESM6_ESM.xlsx-Feuil1-Transcriptomic_signature_of_LCMV_specific_CD4_T_cells_30_days_after_chronic_versus_acute_LCMV_infection
Genes (559): ACADL, ACP5, ACSS2, ACTN1, ACYP1, ADAMTS6, ADI1, ADPRM, AFTPH, AHI1, AHSA1, AICDA, AIF1, AIM2, AKAP9, AKR1B10, AKT1S1, ALCAM, ALMS1, ANKRD12, ANXA1, AP1S2, APC, APP, ARAP2, AREG, ARF1, ARFGEF1, ARHGAP18, ARHGAP5, ARL14EP, ARPC3, ARPC4, ART3, ASAP1, ASB13, ASCC3, ASS1, ATF7, ATF7IP, ATP5MC2, ATP5PD, ATP6V1G3, ATP8B4, ATRNL1, ATRX, ATXN7L1, AVEN, B3GALT1, B3GNT5, BACE2, BBS12, BCL2L11, BCL2L14, BCL9, BCO2, BHLHE40, BIRC2, BOD1L1, BOLA2, BRAF, BRWD3, BTG1, BTLA, C12orf57, C1QC, C2CD5, CACNA1D, CAMK2D, CAMKMT, CAMTA1, CAPSL, CASK, CASP1, CASP4, CBFA2T2, CCAR1, CCDC181, CCDC186, CCDC28B, CCDC66, CCDC88A, CCNE2, CCR2, CCRL2, CD109, CD200, CD24, CD7, CD80, CD83, CD86, CD96, CDC14A, CDC14B, CDC37, CDKN1A, CENPC, CEP162, CEP290, CEP295, CEP350, CEP83, CEP85L, CEP97, CETN2, CHD7, CHD9, CHIC1, CHN1, CHST2, CIART, CIBAR1, CLEC2D, CLGN, CLYBL, CNGA1, CNRIP1, CNTLN, CNTRL, COCH, COMMD6, CPM, CREBL2, CRLF3, CRPPA, CSF1, CTLA4, CXCL10, CXCR6, CYB5D1, CYBB, CYFIP1, CYSLTR2, DDI2, DDX28, DDX60, DECR1, DENND4A, DHX58, DNAJB4, DNAJC13, DNAJC15, DNASE1L3, DOCK7, DPP4, DSEL, DST, DTX4, DUSP10, DUSP14, DUSP16, E2F5, EEA1, EEF2, EFCAB7, EFNB2, EIF2AK2, EIF2AK4, EIF3K, EIF4A1, ELF4, EML4, ENKUR, ENTPD5, EOMES, EPAS1, EPB41L5, ERCC6L2, ERICH3, ERLIN1, ESF1, ESM1, F2RL2, FAM185A, FAM53B, FAR1, FARP1, FAU, FGD6, FGF13, FGF2, FKBP2, FKBP4, FLI1, FOXO3, FRA10AC1, FTL, FUCA2, GBP3, GBP4, GBP5, GBP6, GBP7, GCA, GCC2, GEM, GGACT, GNA14, GNAQ, GNRH1, GOLGB1, GOLM1, GPM6B, GPR183, GPR65, GPRASP3, GRAMD2B, GRAP2, H1-2, H2AC25, H2AJ, HCST, HEBP1, HECTD2, HEXA, HEY1, HID1, HIF1A, HIKESHI, HIPK2, HMGN3, HNRNPLL, HOOK3, HSPA1A, HSPA1B, HSPH1, ICA1L, IDH1, IFI44, IFIH1, IFIT1, IFIT2, IFIT3, IFNGR1, IFT57, IFT74, IGF1R, IKBIP, IKZF2, IL12RB2, IL18, IL1R2, IL21, IL7, IL7R, IMMP2L, INSIG2, INTS6L, IQGAP2, IRF2, IRGM, ISG20, ITGA4, ITGAV, ITGB8, JAK2, JAKMIP2, JAZF1, KIF13A, KIF1C, KIF20B, KIF5C, KLHDC2, KLHL6, KLRC1, KLRD1, KLRK1, KMT2A, KTN1, LAG3, LAMTOR2, LCLAT1, LGALS4, LRATD1, LRIF1, LRRCC1, LRRFIP2, LTB, LY6S, LY96, LYSMD1, MAF, MAP2, MARVELD2, MBD5, MCOLN2, MCUB, MED23, MEF2D, MICU3, MINDY2, MLLT3, MRPL23, MRPS5, MSH6, MX1, MX2, MYB, MYL6, MYO1E, MYO9A, NAP1L3, NBEAL1, NEB, NEMF, NF2, NFAT5, NFIL3, NFXL1, NGLY1, NHP2, NIPBL, NKIRAS1, NLRC5, NME2, NME4, NOP56, NR1D2, NR1I3, NR4A1, NRP1, NSMAF, NSMCE1, NT5E, NUDT11, NUDT3, OAZ1, OCIAD2, OFD1, OTULIN, OTULINL, PAN2, PARP12, PARP14, PARP9, PCGF5, PCSK1, PDCL, PDE2A, PDE3B, PDHA1, PDK1, PENK, PEX11A, PFDN2, PFDN6, PGGT1B, PHACTR2, PHC3, PHIP, PHLDB2, PHLPP1, PIBF1, PLEKHA8, PLGRKT, PLK2, PLN, PLOD2, PLXDC2, PMAIP1, PMM2, PMS1, PNPT1, POLG2, POLK, POLR2L, PPFIBP1, PPIE, PPIG, PPP1R11, PRDX6, PRELID2, PRG4, PRKCA, PRNP, PRPS1, PTPN11, PTPN13, PTPN4, PTPRJ, PUS10, PYHIN1, RABAC1, RABGAP1L, RAD50, RAF1, RALYL, RASA1, RB1CC1, RBBP4, RBBP6, RBM25, RBM26, RBM33, RELL1, REV3L, REXO2, RFLNB, RGS16, RNASEH2C, RNF128, RNF144A, RNF146, RNF170, RNF213, ROCK1, ROCK2, RPAIN, RPL14, RPL18, RPL29, RPL8, RPLP1, RPS10, RPS2, RPSA, RRAS2, RSAD2, RSF1, RTN3, RTN4RL1, RTP4, RUNDC3B, S100A5, SAMD9L, SAMSN1, SATB1, SCAPER, SCCPDH, SCLT1, SCP2, SCPEP1, SDF2, SELENOP, SELENOT, SELPLG, SEMA4A, SERPINF1, SESTD1, SETBP1, SFMBT1, SH2D1A, SIT1, SLAMF1, SLAMF6, SLC22A15, SLC35E1, SLC40A1, SLC5A3, SLFN5, SLK, SMAD5, SMC4, SMPDL3B, SMURF2, SNRPD2, SNRPD3, SNX13, SNX16, SOS2, SOSTDC1, SPA17, SPP1, SPRED1, SPRED2, SPRY2, SRGAP3, ST3GAL6, STAT1, STK3, STX11, SUSD2, SYT11, SYTL2, TAF1D, TAF7, TANK, TAOK1, TBC1D12, TBC1D19, TDRD7, TESC, TET2, TEX9, TFDP2, THEMIS2, THY1, TIMP2, TJP2, TLR1, TLR7, TMEM106B, TMEM131, TMEM140, TMEM170A, TMEM242, TMEM67, TMPRSS11E, TNC, TNFRSF4, TNFSF13B, TNFSF4, TNFSF8, TNKS, TNP2, TOB1, TOGARAM1, TOMM5, TOX, TPK1, TPR, TRAT1, TRDN, TRIM21, TRIM59, TRIP11, TRPS1, TRRAP, TSPAN13, TSPAN2, TSPAN5, TTC14, TTC39B, TTC4, TWSG1, TXK, UBE2S, UBR3, UPF2, UQCC2, UQCRQ, USP18, USP50, USP6NL, VCAM1, VPS13A, VPS37A, VPS54, VSIG10, WDFY1, WFIKKN2, XAF1, XCL1, YPEL2, ZBED3, ZBP1, ZBTB20, ZBTB32, ZC3H12C, ZC3H6, ZDHHC17, ZFC3H1, ZFP69, ZMAT1, ZMYND8, ZNF431, ZSCAN25, ZUP1

Column: 41467_2024_45984_MOESM6_ESM.xlsx-Feuil1-Unnamed_4
Genes (386): ACADL, ADAMTS6, ADPRM, AFTPH, AHI1, AICDA, AIM2, AKAP9, AKR1B10, ALCAM, ALMS1, ANKRD12, AP1S2, APC, ARAP2, AREG, ARFGEF1, ARHGAP18, ARHGAP5, ARL14EP, ART3, ASAP1, ASB13, ASCC3, ATF7, ATF7IP, ATRNL1, ATRX, ATXN7L1, B3GALT1, B3GNT5, BACE2, BBS12, BCL2L14, BCL9, BCO2, BHLHE40, BIRC2, BOD1L1, BRAF, BRWD3, BTLA, C2CD5, CACNA1D, CAMK2D, CAMKMT, CAPSL, CASK, CASP1, CASP4, CBFA2T2, CCAR1, CCDC181, CCDC186, CCDC28B, CCDC66, CCDC88A, CCNE2, CCRL2, CD109, CD200, CD80, CD83, CD86, CDC14A, CDC14B, CENPC, CEP162, CEP290, CEP295, CEP350, CEP83, CEP85L, CHD9, CHIC1, CHN1, CHST2, CIBAR1, CLGN, CNRIP1, CNTLN, CNTRL, COCH, CREBL2, CRPPA, CSF1, CSPP1, CTLA4, CXCL10, CYBB, CYFIP1, CYSLTR2, DDI2, DDX28, DDX60, DECR1, DENND4A, DHX58, DNAJC13, DNASE1L3, DOCK7, DSEL, DST, DUSP14, DUSP16, E2F5, EEA1, EFCAB7, EFNB2, EIF2AK2, EIF2AK4, ELF4, EML4, ENKUR, EOMES, EPB41L5, ERCC6L2, ERICH3, ERLIN1, ESF1, ESM1, FAM185A, FAM53B, FAR1, FARP1, FGD6, FGF2, FRA10AC1, FUCA2, GBP3, GBP4, GBP5, GBP6, GBP7, GCA, GCC2, GEM, GNA14, GNAQ, GNRH1, GOLGB1, GPM6B, GPR65, GPRASP3, HECTD2, HIF1A, HIPK2, HMGN3, HNRNPLL, HOOK3, ICA1L, IFI44, IFIH1, IFIT1, IFIT2, IFIT3, IFT57, IFT74, IGF1R, IKBIP, IKZF2, IL18, IL1R2, IL21, IL7, IMMP2L, INSIG2, INTS6L, IRF2, IRGM, ISG20, ITGA4, ITGAV, ITGB8, JAK2, JAKMIP2, JAZF1, KIF13A, KIF1C, KIF20B, KIF5C, KLHDC2, KMT2A, KTN1, LAG3, LCLAT1, LGALS4, LRATD1, LRIF1, LRRCC1, LRRFIP2, LY6S, LY96, MAF, MAP2, MARVELD2, MBD5, MCUB, MED23, MEF2D, MICU3, MINDY2, MLLT3, MSH6, MX1, MX2, MYO1E, MYO9A, NAP1L3, NBEAL1, NEB, NEMF, NF2, NFAT5, NFIL3, NFXL1, NGLY1, NIPBL, NKIRAS1, NLRC5, NRP1, NSMAF, NT5E, NUDT11, OCIAD2, OFD1, PAN2, PARP12, PARP14, PARP9, PCGF5, PCSK1, PENK, PEX11A, PGGT1B, PHACTR2, PHC3, PHIP, PHLPP1, PIBF1, PLEKHA8, PLGRKT, PLK2, PLN, PLOD2, PLXDC2, PMAIP1, PMS1, PNPT1, POLG2, POLK, PPFIBP1, PPIG, PRELID2, PRG4, PRKCA, PRNP, PTPN11, PTPN13, PTPN4, PTPRJ, PUS10, PYHIN1, RABGAP1L, RAD50, RAF1, RALYL, RASA1, RB1CC1, RBBP6, RBM25, RBM26, RBM33, REV3L, RGS16, RNF128, RNF146, RNF170, RNF213, ROCK1, ROCK2, RSAD2, RSF1, RTN3, RTP4, S100A5, SAMD9L, SAMSN1, SCAPER, SCCPDH, SCLT1, SERPINF1, SESTD1, SETBP1, SFMBT1, SH2D1A, SLAMF6, SLC22A15, SLC5A3, SLFN5, SLK, SMAD5, SMC4, SMPDL3B, SMURF2, SNX13, SNX16, SOS2, SOSTDC1, SPA17, SPP1, SPRED1, SPRED2, SPRY2, SRGAP3, STAT1, STK3, STX11, SUSD2, SYT11, TAF1D, TANK, TAOK1, TBC1D12, TBC1D19, TDRD7, TET2, TEX9, TFDP2, THEMIS2, TIMP2, TJP2, TLR1, TLR7, TMEM106B, TMEM131, TMEM140, TMEM67, TMPRSS11E, TNC, TNFRSF4, TNFSF13B, TNFSF4, TNFSF8, TNKS, TNP2, TOGARAM1, TOX, TPK1, TPR, TRDN, TRIM21, TRIM59, TRIP11, TRPS1, TRRAP, TSPAN2, TTC14, TTC39B, TWSG1, UBR3, UPF2, UPP1, USP18, USP6NL, VPS13A, VPS37A, VPS54, VSIG10, WDFY1, XAF1, XCL1, YPEL2, ZBED3, ZBP1, ZBTB20, ZBTB32, ZC3H12C, ZC3H6, ZDHHC17, ZFC3H1, ZFP69, ZMAT1, ZMYND8, ZNF431, ZUP1

Column: 41467_2024_45984_MOESM6_ESM.xlsx-Feuil1-Unnamed_5
Genes (176): ACP5, ACSS2, ACTN1, ACYP1, ADI1, AHSA1, AIF1, AKT1S1, ANXA1, APP, ARF1, ARPC3, ARPC4, ASS1, ATP5MC2, ATP5PD, ATP6V1G3, ATP8B4, AVEN, BCL2L11, BOLA2, BTG1, C12orf57, C1QC, CAMTA1, CCR2, CD24, CD7, CD96, CDC37, CDKN1A, CEP97, CETN2, CHD7, CIART, CLEC2D, CLYBL, CNGA1, COMMD6, CPM, CRLF3, CXCR6, CYB5D1, DNAJB4, DNAJC15, DPP4, DTX4, DUSP10, EEF2, EIF3K, EIF4A1, ENTPD5, EPAS1, F2RL2, FAU, FGF13, FKBP2, FKBP4, FLI1, FOXO3, FTL, GGACT, GOLM1, GPR183, GRAMD2B, GRAP2, H1-2, H2AC25, H2AJ, HCST, HEBP1, HEXA, HEY1, HID1, HIKESHI, HSPA1A, HSPA1B, HSPH1, IDH1, IFNGR1, IL12RB2, IL7R, IQGAP2, KLHL6, KLRC1, KLRD1, KLRK1, LAMTOR2, LTB, LYSMD1, MCOLN2, MRPL23, MRPS5, MYB, MYL6, NHP2, NME2, NME4, NOP56, NR1D2, NR1I3, NR4A1, NSMCE1, NUDT3, OAZ1, OTULIN, OTULINL, PDCL, PDE2A, PDE3B, PDHA1, PDK1, PFDN2, PFDN6, PHLDB2, PMM2, POLR2L, PPIE, PPP1R11, PRDX6, PRPS1, RABAC1, RBBP4, RELL1, REXO2, RFLNB, RNASEH2C, RNF144A, RPAIN, RPL14, RPL15, RPL18, RPL29, RPL8, RPLP1, RPS10, RPS2, RPSA, RRAS2, RTN4RL1, RUNDC3B, SATB1, SCP2, SCPEP1, SDF2, SELENOP, SELENOT, SELPLG, SEMA4A, SIT1, SLAMF1, SLC35E1, SLC40A1, SNRPD2, SNRPD3, ST3GAL6, SYTL2, TAF7, TESC, THY1, TMEM170A, TMEM242, TOB1, TOMM5, TRAT1, TSPAN13, TSPAN5, TTC4, TXK, UBE2S, UQCC2, UQCRQ, USP50, VCAM1, WFIKKN2, ZSCAN25

Column: 41467_2024_45984_MOESM7_ESM.xlsx-Feuil1-Transcriptomic_signature_of_LCMV_specific_CD4_T_cells_8_days_after_chronic_versus_acute_LCMV_infection
Genes (369): AAK1, ABCC4, ABITRAM, ABLIM1, ACTN1, ADAM17, ADAM19, ADAMTS3, ADAMTS6, ADD1, AHCYL2, ALG11, ANGPT4, ANKRD44, ANO6, APMAP, AQR, ARAP2, AREG, ARHGAP1, ARHGAP25, ARHGAP30, ARHGAP45, ARHGEF1, ARHGEF3, ARHGEF6, ARID1A, ARMC7, ARRDC3, ART3, ASS1, ATXN2L, ATXN7L3, BEND4, BZW2, CACNA1D, CAMK2N1, CAMSAP2, CAPN2, CASK, CBL, CCDC141, CCL3, CCL4, CCR2, CCR5, CCR7, CCR9, CD109, CD160, CD80, CDC14B, CDC25B, CDC42SE1, CDC42SE2, CDKL3, CFLAR, CHD7, CHIT1, CIB1, CLYBL, CNGA1, CPM, CREM, CRIPTO, CSF1, CSF2, CSNK2A1, CSPP1, CTSG, CXCR3, CXCR5, CYRIA, CYSLTR2, DCP1A, DDIT4, DDX17, DDX60, DENND2D, DGKA, DGKE, DMAC2, DNAH3, DNAH8, DOCK5, DOCK6, DOCK7, DUSP14, DUSP16, DUSP19, EEA1, EFNB2, ELOA, ELP2, ENTPD5, ERAL1, ERMN, ESYT2, ETV3, ETV6, EXPH5, FAH, FAM53C, FASLG, FBXO22, FGF13, FGF18, FGF2, FLNA, FRYL, GCG, GEM, GIT2, GJB2, GNAQ, GOLM1, GPATCH2L, GPBP1L1, GPR132, GPR183, GPR33, GPR52, GRAP2, GSTM1, GZMA, GZMK, HELZ, HILPDA, HMBOX1, HMGCS1, HPS3, HYCC2, IARS1, ICA1L, IDNK, IER5L, IFIT1, IFIT3, IFNAR2, IFT74, IGF2R, IGFBP7, IL17RA, IL23R, IL33R, IL36R, INPP5D, INTS7, IPMK, IQGAP2, ITGA6, ITGAX, ITGB1, KBTBD11, KCNJ14, KDM3A, KIDINS220, KIF1B, KIF21B, KLF3, KLF4, KLF6, KLHL2, KLHL20, KLHL6, KLRG1, LAG3, LCLAT1, LDAH, LENG8, LGALS3, LIPA, LMBRD2, LRPPRC, LRRK2, LTB, LTN1, LZTFL1, MAGEE2, MAN2A1, MAP4K2, MARK2, MATN2, MCOLN2, MCTP2, MEX3C, MFSD1, MIA3, MINDY2, MLEC, MLF1, MPO, MS4A3, MSMO1, MYO1F, MYO9A, NANS, NDUFS2, NEB, NENF, NFIL3, NMB, NOD1, NOM1, NPC1, NPNT, NR4A3, NRF1, NSDHL, NSG2, NTAQ1, NXF1, OCIAD2, OPTN, OTULINL, P2RX7, P4HA1, PCGF6, PDCD1, PDHX, PDPK1, PENK, PERP, PGAP1, PHACTR2, PHLPP1, PIAS1, PKNOX1, PLCB4, PLCG1, PLP2, PLXDC2, PLXNC1, POGLUT1, POLR1A, PPIC, PPP5C, PPT1, PRDX3, PRKAA1, PRKACB, PRKD2, PRNP, PRPF8, PRPSAP1, PRR14L, PSMD5, PTCD3, PTGES3L, PUS7L, PVR, PYGB, QRICH1, RAB11B, RAB19, RALGPS2, RASA3, RASGRP1, RASSF2, RC3H1, REST, REXO2, RGS16, RIDA, RIF1, RMND1, RNF128, RNF167, RNF19B, RNF4, RPA1, RRAS2, RRN3, RSU1, RTN4IP1, RTN4RL1, RTP4, S100A5, SATB1, SCCPDH, SCD5, SEMA4D, SERPINB9, SERPINI1, SETDB1, SF3B4, SGK3, SGMS1, SHQ1, SIDT1, SLC12A2, SLC20A1, SLC35A5, SLC35F2, SLC39A10, SLC9A9, SMARCA4, SMG7, SND1, SNRK, SNTB1, SORL1, SPA17, SPATA13, SPTLC1, SQLE, SREBF2, SRGAP3, SRPK1, SSH2, ST3GAL1, ST7, ST8SIA4, STIM2, STING1, STK38, SUSD2, SZT2, TAF2, TAGAP, TBCK, TCEANC2, TCF7, TESPA1, TGFBRAP1, TIMP2, TLR1, TMEM184C, TMEM243, TMPRSS11E, TNC, TNFSF4, TNFSF9, TNP2, TNPO1, TOP2A, TRAT1, TRDN, TRPC4AP, TSPAN13, TSPYL2, TTC13, TTC39C, TWIST1, TXK, TXNIP, UBASH3A, UBASH3B, UBE2D1, USP10, USP24, UTP15, UVRAG, VAX2, VPS13C, VPS16, VPS45, VWA3B, VWA5A, WDR1, WFIKKN2, XCL1, XPO5, XPO6, XPO7, ZC3H12C, ZC3H6, ZCCHC8, ZFAND2A

Column: 41467_2024_45984_MOESM7_ESM.xlsx-Feuil1-Unnamed_4
Genes (117): ADAMTS3, ADAMTS6, ANGPT4, ARAP2, AREG, ART3, BEND4, CACNA1D, CAMK2N1, CASK, CCDC141, CCL3, CCL4, CCR9, CD109, CD160, CD80, CHIT1, CREM, CRIPTO, CSF1, CSF2, CTSG, CYSLTR2, DDIT4, DDX60, DNAH3, DOCK6, DOCK7, DUSP14, DUSP16, EEA1, EFNB2, ERMN, EXPH5, FAH, FASLG, FGF18, FGF2, GCG, GEM, GJB2, GNAQ, GPR33, GPR52, GSTM1, HILPDA, ICA1L, IER5L, IFIT1, IFIT3, IFT74, IGFBP7, IL23R, IL33R, IPMK, KCNJ14, KLF4, LAG3, LCLAT1, LGALS3, LZTFL1, MAGEE2, MATN2, MEX3C, MLF1, MPO, MS4A3, MYO9A, NEB, NENF, NFIL3, NMB, NPNT, NR4A3, OCIAD2, OPTN, PDCD1, PENK, PERP, PHACTR2, PHLPP1, PLCB4, PLP2, PLXDC2, PPIC, PRNP, RGS16, RIDA, RNF128, RTP4, S100A5, SCCPDH, SERPINB9, SERPINI1, SF3B4, SPA17, SRGAP3, ST7, SUSD2, SZT2, TIMP2, TMEM243, TMPRSS11E, TNC, TNFSF4, TNFSF9, TNP2, TRDN, TWIST1, UBASH3B, UPP1, VAX2, VWA3B, XCL1, ZC3H12C, ZC3H6

Column: 41467_2024_45984_MOESM7_ESM.xlsx-Feuil1-Unnamed_5
Genes (253): AAK1, ABCC4, ABITRAM, ABLIM1, ACTN1, ADAM17, ADAM19, ADD1, AHCYL2, ALG11, ANKRD44, ANO6, APMAP, AQR, ARHGAP1, ARHGAP25, ARHGAP30, ARHGAP45, ARHGEF1, ARHGEF3, ARHGEF6, ARID1A, ARMC7, ARRDC3, ASS1, ATXN2L, ATXN7L3, BZW2, CAMSAP2, CAPN2, CBL, CCR2, CCR5, CCR7, CDC14B, CDC25B, CDC42SE1, CDC42SE2, CDKL3, CFLAR, CHD7, CIB1, CLYBL, CNGA1, CPM, CSNK2A1, CSPP1, CXCR3, CXCR5, CYRIA, DCP1A, DDX17, DENND2D, DGKA, DGKE, DMAC2, DNAH8, DOCK5, DUSP19, ELOA, ELP2, ENTPD5, ERAL1, ESYT2, ETV3, ETV6, FAM53C, FBXO22, FGF13, FLNA, FRYL, GIT2, GOLM1, GPATCH2L, GPBP1L1, GPR132, GPR183, GRAP2, GZMA, GZMK, HELZ, HMBOX1, HMGCS1, HPS3, HYCC2, IARS1, IDNK, IFNAR2, IGF2R, IL17RA, IL36R, INPP5D, INTS7, IQGAP2, ITGA6, ITGAX, ITGB1, KBTBD11, KDM3A, KIDINS220, KIF1B, KIF21B, KLF3, KLF6, KLHL2, KLHL20, KLHL6, KLRG1, LDAH, LENG8, LIPA, LMBRD2, LRPPRC, LRRK2, LTB, LTN1, MAN2A1, MAP4K2, MARK2, MCOLN2, MCTP2, MFSD1, MIA3, MINDY2, MLEC, MSMO1, MYO1F, NANS, NDUFS2, NOD1, NOM1, NPC1, NRF1, NSDHL, NSG2, NTAQ1, NXF1, OTULINL, P2RX7, P4HA1, PCGF6, PDHX, PDPK1, PGAP1, PIAS1, PKNOX1, PLCG1, PLXNC1, POGLUT1, POLR1A, PPP5C, PPT1, PRDX3, PRKAA1, PRKACB, PRKD2, PRPF8, PRPSAP1, PRR14L, PSMD5, PTCD3, PTGES3L, PUS7L, PVR, PYGB, QRICH1, RAB11B, RAB19, RALGPS2, RASA3, RASGRP1, RASSF2, RC3H1, REST, REXO2, RIF1, RMND1, RNF167, RNF19B, RNF4, RPA1, RRAS2, RRN3, RSU1, RTN4IP1, RTN4RL1, SATB1, SCD5, SEMA4D, SETDB1, SGK3, SGMS1, SHQ1, SIDT1, SLC12A2, SLC20A1, SLC35A5, SLC35F2, SLC39A10, SLC9A9, SMARCA4, SMG7, SND1, SNRK, SNTB1, SORL1, SPATA13, SPTLC1, SQLE, SREBF2, SRPK1, SSH2, ST3GAL1, ST8SIA4, STIM2, STING1, STK38, TAF2, TAGAP, TBCK, TCEANC2, TCF7, TESPA1, TGFBRAP1, TLR1, TMEM184C, TNPO1, TOP2A, TRAT1, TRPC4AP, TSPAN13, TSPYL2, TTC13, TTC39C, TXK, TXNIP, UBASH3A, UBE2D1, USP10, USP24, UTP15, UVRAG, VPS13C, VPS16, VPS45, VWA5A, WDR1, WFIKKN2, XPO5, XPO6, XPO7, ZCCHC8, ZFAND2A

Column: 41467_2024_45984_MOESM8_ESM.xlsx-Feuil1-Transcriptomic_signature_of_activated_human_CD4N_cells_as_a_function_of_age
Genes (1263): A2M, ABCA7, ABI3, ABLIM1, ABTB1, ABTB3, ACAD10, ACADSB, ACBD7, ACE, ACOT11, ACSF3, ACSL6, ACSS1, ACTL10, ACTR3C, ACTRT3, ACVR2B, ADA, ADA2, ADAM19, ADAMTS1, ADAMTS6, ADAMTSL5, ADAT1, ADD2, ADGRA2, ADM5, ADTRP, AFAP1L2, AFDN, AFF2, AFF3, AFG2A, AGAP1, AGAP3, AGAP5, AGO4, AGPAT2, AGRN, AIF1L, AK9, AKAP12, AKAP13, AKR1B1, AKR1C3, ALDH16A1, ALS2CL, AMIGO1, AMOT, AMOTL1, ANAPC15, ANKRD23, ANKRD50, ANXA2R, ANXA3, ANXA5, AOAH, AP1S2, AP5S1, APBA1, APBB1, APBB1IP, APLF, APOBEC3G, APOBEC3H, APOL6, AQP3, ARB2A, ARC, ARHGAP12, ARHGAP45, ARHGDIB, ARHGEF1, ARHGEF11, ARHGEF18, ARHGEF37, ARID3B, ARID5A, ARL10, ARL15, ARL6IP1, ARMC2, ARPC5L, ARRDC2, ARSG, ASPHD2, ATF3, ATF4, ATF7IP2, ATG2A, ATM, ATN1, ATOSA, ATXN7L1, AVPI1, AXIN1, B3GALNT1, B4GALNT1, BACH2, BATF, BAX, BAZ2B, BBS10, BBS9, BCAS3, BCL11B, BCL2L1, BCL3, BCL7A, BCL9L, BEX1, BEX4, BFSP1, BIN2, BIRC2, BLK, BLZF1, BMAL2, BMF, BMPR1A, BOLA3, BPGM, BRD3, BRD3OS, BRSK1, BST2, BTBD3, BTG3, BUD23, C14orf93, C16orf54, C16orf86, C16orf95, C1orf21, C20orf96, C2orf68, C2orf81, C4orf46, CABLES1, CACHD1, CACNA1I, CACNA2D4, CACYBP, CALCOCO1, CALCRL, CAMK1, CAMK2N1, CAMK4, CAMKK1, CAPN12, CAPN5, CAPS, CARD6, CARF, CASP8AP2, CASTOR2, CASZ1, CAT, CBLL1, CBX2, CBX5, CCDC120, CCDC146, CCDC184, CCDC191, CCDC192, CCDC28A, CCDC50, CCDC59, CCDC69, CCDC85B, CCDC85C, CCDC9, CCM2, CCNB2, CCND2, CCR1, CCR3, CCS, CCT8, CD244, CD27, CD3G, CD40, CD40LG, CD5, CD58, CD59, CD63, CD68, CD79A, CD84, CD86, CD8B, CD96, CDC25B, CDCA7, CDCA7L, CDH23, CDKN1B, CDKN1C, CDNF, CDON, CDR2, CEBPB, CEBPE, CEL, CELSR2, CEND1, CEP112, CEP128, CEP162, CEP68, CEP70, CERK, CES4A, CFAP263, CGAS, CHCHD10, CHIC2, CHMP1B, CHMP4B, CHMP7, CHRM4, CHSY1, CILK1, CISH, CKLF, CKS2, CLDN20, CLEC11A, CLIC2, CLIC3, CLIC5, CLU, CMC1, CMSS1, CMTM4, CNN2, CNPY4, CNTLN, COLGALT2, COMMD9, CORO1B, COTL1, COX17, CPAMD8, CPLX1, CPNE1, CPNE2, CPT1A, CPT2, CR1, CRACDL, CREG2, CREM, CRIM1, CROCC, CRTAP, CRYBG3, CRYL1, CSF1, CSF2, CSF2RB, CSGALNACT1, CSRNP1, CTC1, CTDSP1, CTDSP2, CTNNBIP1, CTSO, CUX1, CXADR, CXCL8, CXCR3, CXCR4, CYB561, CYB561D1, CYFIP1, CYSRT1, CYTIP, DAAM1, DACT3, DALRD3, DAND5, DAPK2, DCDC2B, DCUN1D2, DENND3, DENND6A, DERA, DESI1, DGCR6L, DGKD, DGKZ, DHRS3, DIP2A, DISP2, DLEC1, DLGAP3, DMGDH, DMWD, DNAAF10, DNAH1, DNAH10, DNASE1, DNMBP, DOCK9, DOK4, DPEP2, DPP4, DPY19L1, DPY19L3, DPYSL2, DRC2, DSP, DUSP6, DYRK1B, DYRK2, EAPP, EBI3, EDAR, EEIG1, EEPD1, EFNB2, EGR1, EGR2, EGR3, EHD4, EIF1, EIF4G3, EIF5B, ELAC1, ELK1, ELL2, ELMOD2, ELOC, EMILIN2, ENO1, ENPP1, ENPP6, ENTPD3, EPB41, EPC1, EPHA1, EPHA4, EPHB2, EPHB6, EPHX1, EPHX2, EPM2A, ERBIN, ERMN, ERMP1, ESR1, ESYT1, ETDC, ETV5, EVA1C, EVL, FAM171A1, FAM181A, FAM227B, FAM234A, FAM3A, FAM3C, FAM53B, FBF1, FBLN5, FBXO32, FBXO45, FBXO6, FBXO9, FBXW11, FCGRT, FCHSD1, FCMR, FGD2, FGD3, FGFBP2, FGFRL1, FHL2, FIGNL1, FILIP1L, FLNB, FLT4, FLVCR1, FMO5, FN1, FNDC3B, FOSL1, FOXO4, FRAT1, FRAT2, FRMD4B, FRY, FST, FSTL3, FURIN, FXYD7, FYB1, GABPB2, GADD45G, GALNT12, GARS1, GATD1, GBA1, GCK, GCOM1, GDI1, GEMIN8, GFPT1, GIMAP1, GIMAP6, GIMAP8, GK, GLCCI1, GLG1, GLI3, GLYCTK, GMEB2, GNA14, GNE, GNG4, GNG7, GNGT2, GPA33, GPAT3, GPR132, GPR171, GPR18, GPR52, GPR63, GPR84, GPX3, GRAMD1B, GREM2, GRHL1, GRINA, GSTM4, GTF2IRD1, GTF2IRD2B, GTSF1L, GVQW3, GXYLT2, GZMB, GZMK, H2AC13, H3-3A, H3C2, H4C2, H4C5, H4C8, HBEGF, HBP1, HCAR1, HCAR2, HCCS, HDX, HEATR9, HECA, HECW2, HEMGN, HEMK1, HERC1, HERC2, HGSNAT, HIF1A, HIP1R, HIPK2, HIVEP1, HIVEP2, HK2, HKDC1, HLA-DMA, HMG20B, HMSD, HNRNPH3, HOOK1, HOPX, HP1BP3, HPCAL1, HS1BP3, HSBP1L1, HSD11B1, HSPA1A, HSPA1B, HSPA1L, HUWE1, HVCN1, HYAL2, HYKK, ICA1L, ICAM1, ICAM2, ID3, IDH2, IDI1, IER5, IFNLR1, IFT140, IFT38, IFT70A, IFT88, IGSF3, IKBIP, IKZF4, IL10RB, IL16, IL17RA, IL18RAP, IL1A, IL1RAP, IL24, IL2RA, IL2RB, IL7, IL7R, ILDR1, ING4, INPP4B, INPP5K, IPCEF1, IQCB1, IRF4, IRF5, IRS2, ITGA2, ITGA3, ITGB1, ITGB4, ITM2A, ITM2B, ITM2C, ITPKB, ITPKC, ITPRIPL1, IVNS1ABP, JAG2, JAK1, JAM2, JAML, JMJD6, JUNB, JUND, KAT2B, KATNAL2, KCNMB3, KCNMB4, KCNN4, KDELR2, KDM6A, KDM6B, KDM8, KIAA0825, KIAA1549L, KIF1B, KIF1C, KIF3A, KIF5A, KLC4, KLF13, KLF3, KLHDC2, KLHL24, KLHL25, KLHL3, KLRG1, KPTN, KRABD2, KREMEN2, KRR1, LACTB, LACTB2, LAMA2, LANCL3, LAP3, LAPTM4B, LAPTM5, LAT2, LBH, LBR, LCTL, LDLRAD4, LDLRAP1, LDOC1, LEF1, LEPROTL1, LHPP, LIF, LILRA6, LIMD2, LIME1, LINGO3, LITAF, LLGL1, LMAN1, LMO7, LMTK2, LONP1, LRP11, LRP8, LRRC2, LRRC45, LRRC66, LRRC8C, LRRC8D, LRRN2, LTK, LTN1, LXN, LY9, MAFG, MAGEE1, MAGEH1, MAJIN, MAN2A2, MAP10, MAP1A, MAP2K5, MAP2K6, MAP3K1, MAP3K5, MAP3K6, MAPK11, MAPKAPK3, MAPRE2, MARCHF2, MARCHF8, MARCKSL1, MARF1, MAST2, MAST3, MASTL, MATN4, MB21D2, MBNL3, MBOAT7, MBP, MBTPS2, MCRIP1, MCUB, MEGF6, MEGF9, MEIG1, MFGE8, MGAT3, MGAT5, MIB2, MICAL3, MIIP, MIMS2, MINK1, MIPOL1, MIX23, MLXIP, MLYCD, MMD, MMP24, MOSPD1, MPC1, MPP2, MPPE1, MROH1, MRPL17, MRPL32, MSH4, MSL3, MTHFD1L, MTHFD2, MTMR10, MTMR3, MTRR, MTSS1, MTSS2, MTURN, MUC1, MUC4, MXD4, MXRA7, MYBL1, MYH9, MYLIP, MYLK3, MYO1C, MYO1D, MYO1F, MYO3B, MYO7B, MZB1, NAB2, NAMPT, NAP1L4, NAPSA, NARF, NAT1, NATD1, NAV2, NBEA, NBPF8, NCOR2, NDFIP2, NDN, NECAB3, NECTIN3, NEK3, NEK5, NEK7, NEXMIF, NFE2L1, NFE2L3, NFIX, NFKB2, NFKBIE, NFKBIZ, NHERF1, NHERF2, NIN, NINJ2, NIPA1, NNT, NOG, NOL7, NOP53, NOSIP, NOXO1, NPIPB2, NR4A3, NREP, NRIP1, NRP1, NSMCE1, NT5E, NT5M, NUAK2, NUCB2, NUDCD1, NUDT8, NUGGC, NUP58, NXPE3, NXT1, OGFRL1, OPLAH, OR1K1, OR4D1, OSBPL7, OSM, PA2G4, PACS1, PACS2, PACSIN1, PACSIN3, PAG1, PAICS, PAN2, PARD3, PARVB, PAWR, PCBD1, PCBD2, PCDH9, PCMTD2, PCP2, PCSK4, PCSK6, PDCD4, PDE4B, PDE7B, PDK2, PDLIM7, PDP1, PEA15, PECAM1, PELI1, PELI2, PELO, PER3, PFDN2, PFKFB1, PFKP, PGAM1, PGAP1, PGAP3, PGF, PGM2L1, PHACTR2, PHC1, PHLDA1, PHLDA2, PHOSPHO1, PHTF1, PHTF2, PIANP, PIGA, PIK3CA, PIK3IP1, PIK3R5, PITPNC1, PITPNM2, PKIG, PLAAT4, PLAG1, PLCG2, PLCL1, PLCL2, PLD3, PLEKHB1, PLEKHM1, PLIN4, PLLP, PLPP1, PLPP6, PLPPR2, PLSCR3, PLXDC1, PM20D2, PNLDC1, PNPLA2, PNPLA4, POFUT3, POLK, POLR2M, POMZP3, PPAN, PPARG, PPFIBP1, PPFIBP2, PPID, PPM1L, PPM1M, PPOX, PPP1R1A, PPP1R3F, PPP2R5C, PRCP, PRDM1, PRELID1, PRKACB, PRKCQ, PRKN, PRPSAP1, PRR29, PRR33, PRR5, PRR5L, PRRC2B, PRTFDC1, PRUNE1, PSEN2, PSKH1, PSMA2, PSMA8, PSMC3IP, PTGER4, PTGR1, PTGR3, PTK2, PTPN21, PTPRU, PUDP, PXMP4, PYCR1, PYGB, PZP, QARS1, RAB11FIP1, RAB2B, RAB30, RAB37, RAB43, RAB5B, RABGAP1L, RAD23A, RALB, RAP2B, RASA3, RASA4B, RASGEF1B, RASGRP4, RASSF1, RASSF2, RASSF3, RASSF8, RBFA, RBL2, RBM44, RCAN1, RCAN2, RCAN3, RCSD1, RDH10, RELB, RELT, RETREG3, RFESD, RGMA, RGPD4, RGS16, RIMBP3, RIN3, RIOX2, RIPK3, RIPOR2, RNASEH2B, RNF125, RNF144B, RNF168, RNF19B, RNF207, RNF43, RPGRIP1, RPP21, RPS6KA3, RPS6KA5, RREB1, RTL8A, RUNX3, S100A5, S1PR2, S1PR3, SAMD3, SAMSN1, SARAF, SARDH, SCAND1, SCARB2, SCG3, SCML4, SCN9A, SCNN1A, SCRN1, SDC4, SEC11C, SELENOK, SELENON, SELL, SEMA3A, SEMA7A, SENP8, SEPTIN6, SEPTIN9, SERINC5, SERPINF1, SERPINI1, SERTAD1, SESTD1, SGSM1, SH2B3, SH2D4A, SH3RF2, SH3YL1, SIGIRR, SLAMF1, SLAMF6, SLC12A7, SLC12A9, SLC14A1, SLC14A2, SLC15A4, SLC16A10, SLC1A5, SLC22A23, SLC24A4, SLC25A25, SLC25A42, SLC25A44, SLC25A45, SLC26A1, SLC26A4, SLC29A3, SLC35E2B, SLC35F6, SLC35G2, SLC39A8, SLC41A2, SLC41A3, SLC44A1, SLC46A3, SLC4A10, SLC4A11, SLC4A5, SLC4A8, SLC66A2, SLC7A1, SLC7A11, SLC8B1, SLC9A7, SLC9A9, SLFN11, SLFN14, SMIM3, SMOX, SMPD1, SNAPC3, SNED1, SNRK, SNRPA1, SNTA1, SNX29, SOCS1, SOCS2, SOCS3, SORL1, SOX4, SOX6, SOX8, SPACA9, SPAG1, SPDYE5, SPMIP4, SPRED2, SPTBN1, SSBP2, ST8SIA4, STAG3, STAM, STAT5B, STK3, STK38, STMN3, STOML1, STON2, STRIP2, STX12, SULT1B1, SUMO4, SUN2, SUPT4H1, SURF4, SUSD6, SVBP, SVIL, SWAP70, SYNE1, SYNJ2BP, SYNRG, SYTL2, TAB1, TAB2, TAC4, TANK, TATDN3, TBC1D1, TBC1D19, TBC1D2, TBL2, TBX21, TBXA2R, TC2N, TCEANC, TCF7, TCFL5, TCP11L2, TCTN2, TDRD12, TDRKH, TECPR1, TECPR2, TENM1, TENT5A, TEPSIN, TET1, TFB1M, TFDP2, TFEC, TGIF1, THAP9, THEM4, THEM6, THG1L, TIAM1, TIAM2, TIGD1, TIGD6, TIMM17B, TIMP2, TIPE2, TIPIN, TJP2, TLE1, TLE4, TLNRD1, TMC8, TMEM117, TMEM131L, TMEM143, TMEM169, TMEM220, TMEM236, TMEM272, TMEM42, TMEM63A, TMEM64, TMEM65, TMEM86A, TMIGD2, TMPRSS13, TMPRSS5, TMSB4X, TMT1A, TMX4, TNF, TNFRSF10D, TNFRSF18, TNFRSF1B, TNFRSF4, TNFRSF8, TNFSF10, TNIK, TNIP3, TOGARAM2, TOM1L2, TOP1MT, TOR4A, TP63, TPCN1, TPI1, TPP2, TPRG1L, TPTE2, TRAM2, TRAPPC2, TRAPPC4, TRAPPC9, TRIB2, TRIB3, TRIM5, TRIO, TRIP10, TRMO, TRPC3, TRPV6, TRUB1, TSGA10, TSHR, TSHZ1, TSPAN14, TSPO2, TTC24, TTC39C, TUBA3E, TUBGCP6, TULP4, TWSG1, TXLNA, TXNDC16, UACA, UBASH3B, UBE2E2, UBE2J1, UBE2M, UBE2W, UBL3, UBR2, UBXN11, UCHL1, UCP2, UFL1, ULK1, UMODL1, UNC119B, UPK3B, UPP1, UQCC4, UQCC6, USH2A, USP20, USP3, USP44, VASP, VAV3, VDAC1, VDAC2, VHL, VIPR1, VMAC, VNN2, VPS37C, VPS51, VSIG1, VSIR, WARS1, WASHC2C, WASHC3, WBP1L, WDR45, WDR45B, WDR81, WHAMM, WHRN, WNK3, WWC2, XYLB, YARS1, YBX2, YBX3, YPEL2, ZBTB18, ZBTB3, ZBTB32, ZBTB44, ZBTB8A, ZC3H12A, ZCCHC2, ZDHHC14, ZDHHC18, ZDHHC9, ZEB1, ZER1, ZFAND2B, ZFP92, ZFX, ZIC2, ZKSCAN4, ZMAT1, ZMAT5, ZNF154, ZNF181, ZNF20, ZNF211, ZNF225, ZNF226, ZNF267, ZNF276, ZNF296, ZNF311, ZNF32, ZNF322, ZNF334, ZNF354A, ZNF362, ZNF417, ZNF487, ZNF557, ZNF559, ZNF584, ZNF595, ZNF599, ZNF606, ZNF623, ZNF624, ZNF652, ZNF658, ZNF669, ZNF671, ZNF688, ZNF703, ZNF704, ZNF711, ZNF730, ZNF737, ZNF765, ZNF773, ZNF8, ZNF831, ZNF853, ZNF875, ZNRF1, ZNRF2, ZSCAN26, ZSWIM1
